Gene lists read by software from the paper's tables and supplementary files (Rummagene). Names were converted to human gene symbols, whatever the organism studied; row order is not kept.

Genes (5): ATP13A3, CHST11, MRPL24, TAPBPL, TPST2
Column: aging-15-205122-s004.xlsx-Supplementary_File_4-Supplementary_File_4_The_gene_marker_from_ImmuCellAI
Caption: gene markers were retrieved from Immune Cell Abundance Identifier (ImmuCellAI), which was shown in **Supplementary File 4**

Genes (40): AADAT, AANAT, ACAT1, ACAT2, ACMSD, AFMID, ALDH1B1, ALDH2, ALDH3A2, ALDH7A1, ALDH9A1, AOC1, AOX1, ASMT, CAT, CYP1A1, CYP1A2, CYP1B1, DDC, ECHS1, EHHADH, GCDH, HAAO, HADH, HADHA, IDO1, IDO2, IL4I1, INMT, KMO, KYNU, MAOA, MAOB, OGDH, OGDHL, TDO2, TPH1, TPH2, WARS1, WARS2
Column: aging-15-205122-s002.xlsx-gene-Supplementary_File_2_The_list_of_tryptophan_metabolism-related_genes
Caption: In our exploration of TMRGs (**Supplementary File 2**)

Paper: PMC10637787
